Paper: PMC8466609
Source: Rummagene, which extracts columns of genes from supplementary tables. Genes are given as human symbols even where the study used another organism, and not in the table's order.

Column: jpm-11-00908.nxml--Protein_Name
Caption: RB1, and P16. The antibodies and retrieval buffers for each protein are summarized in **Table 1**  The antibodies and retrieval buffers for each proteinCDH3CDK6CSNK1EEGFRFEN1FLNAKRASMET aP16PIM1PLK1POLBRB1SGK2SHC1STK17A
Genes (16): SGK2, RB1, SHC1, CDH3, POLB, EGFR, STK17A, MET, PLK1, FLNA, PIM1, KRAS, CDK6, CSNK1E, CDKN2A, FEN1
